Source: Rummagene, which extracts columns of genes from supplementary tables. Genes are given as human symbols even where the study used another organism, and not in the table's order.

Genes (77): ADAMTSL3 ADCY8 ADGRG4 AHNAK2 ANKRD36C APC BRAF C6orf118 CACNA1A CACNA1B CACNA1E CDH8 CHST15 CNTN4 CPAMD8 CUBN CUX2 DMD DNAH7 DSP DYNC2H1 DYSF ERBB4 FAT3 FAT4 FBXW7 FNDC1 FREM2 FRY GLI2 GLI3 GRIK3 GRM1 HECW1 IGFN1 IRS4 IRX1 KRAS LPA LRP1B LRP2 LRTM3 MYO16 NALCN NBEA NLRP8 OBSL1 OTOG PCDH10 PCDH17 PCDHB5 PCNT PIK3CA PLXNA4 PRDM9 RELN RP1 SALL1 SCN2A SCN5A SLITRK4 SMAD4 SOX9 SPTA1 TBC1D4 TCF7L2 TENM1 TENM3 TMEM132D TP53 TRPS1 VCAN WDFY3 ZFHX4 ZFP36L2 ZNF469 ZNF729
Column: CTM2-11-e401-s003.xlsx-Supp_Table_5-Supplementary_Table_5_Mutation_profile_of_the_pre_and_post_samples
Caption: Samples were collected from 136 mCRC patients enrolled on the observational Q‐CROC‐01 trial (Figure **S1**)  SUPPORTING INFORMATION  Click here for additional data file

Paper: PMC8087915
